Gene lists read by software from the paper's tables and supplementary files (Rummagene). Names were converted to human gene symbols, whatever the organism studied; row order is not kept.

Genes (19): AKT1, AKT2, AKT3, BRD4, CCBE1, CDK14, CDK4, DIXDC1, ERBIN, FOSL1, FOXK1, ME1, PDCD4, SOX30, ST3GAL4, ST7L, TWIST1, UGT2B7, WNT2B
Column: ijms-23-08950.nxml--Target_Gene
Caption: **Table 2**  MDTEs in relation to human cancersCDK14FOXK1DIXDC1FOSL1AKT1PDCD4WNT2BAKT3BRD4ERBB2IPCCBE1AKT2AdipoR1FGF9, CCND2ST7LME1ST3GalIVTWIST1CDK4UGT2B7SOX30

Paper: PMC9409130
